Source: Rummagene, which extracts columns of genes from supplementary tables. Genes are given as human symbols even where the study used another organism, and not in the table's order.

Genes (80): ABCC6 ACTA2 ACTN2 ADAMTS2 ATP6V0A2 ATP7A B3GALT6 B4GALT7 BGN CBS CDH2 CHST14 COL12A1 COL1A1 COL1A2 COL3A1 COL5A1 COL5A2 COLGALT1 CTNNA1 CTNNB1 DCN DSE DSP ELN EMILIN1 ENPP1 FBLN5 FBN1 FBN2 FLCN FLNA FLNC GJA4 GJA5 HEY2 HNRNPK IPO8 JAG1 KCNN1 LMNA LOX LTBP1 LTBP2 LTBP3 LUM MAT2A MED12 MFAP5 MYH11 MYLK NOTCH1 PDLIM3 PKP2 PLOD1 PLOD3 PMEPA1 PPP1R12A PRDM5 PRKG1 ROBO4 ROCK2 SECISBP2 SELENOT SKI SMAD2 SMAD3 SMAD6 SPARC TBX20 TGFB2 TGFB3 TGFBR1 TGFBR2 THBS2 TNXB VCL ZBTB20 ZFHX3 ZNF469
Column: medsci-13-00155.nxml-Table_1-Gene

Paper: PMC12452550
